Paper: PMC11565936
Source: Rummagene, which extracts columns of genes from supplementary tables. Genes are given as human symbols even where the study used another organism, and not in the table's order.

Column: Data_Sheet_1.DOCX-0-A2ML1
Genes (10): CCDC62 COL1A1 ERVW-1 FSIP1 GP9 IGSF1 LRP1B PRAME SFN TET1

Column: Data_Sheet_1.DOCX-0-ARMC2
Genes (10): CCL18 CSF3 F13A1 GADD45G GREB1L IMPG2 LUM RIMS1 SLC18A3 VCAN

Column: Data_Sheet_1.DOCX-0-ATP6V0D2
Genes (10): CCL5 CXCR5 F5 GALR3 HBG2 KCNH1 MED12L RTEL1 SLC9B1 WNT2

Column: Data_Sheet_1.DOCX-0-BGN
Genes (10): CERS3 DNAH14 FBXL13 GLP1R HPSE2 KCNH7 OTOG SCLT1 TAC1 ZBTB32

Column: Data_Sheet_1.DOCX-0-CAV3
Genes (9): CKM EPHA6 FOCAD GLRA1 IER3 LHCGR PCDHGA5 SELL TDO2
